Paper: PMC12641473
Gene lists read by software from the paper's tables and supplementary files (Rummagene). Names were converted to human gene symbols, whatever the organism studied; row order is not kept.

Column: Supplementary_Data2.pdf-0-Gene_name
Genes (52): ACKR3, ADM, ADORA2B, AK4, AKAP12, ALDOA, ALDOB, ALDOC, AMPD3, ANGPTL4, ANKZF1, ANXA2, ATF3, ATP7A, B3GALT6, B4GALNT2, BCAN, BCL2, BGN, BHLHE40, BNIP3L, BRS3, BTG1, CA12, CASP6, CAV1, CAVIN1, CAVIN3, CCN1, CCN2, CCN5, CCNG2, CDKN1A, CDKN1B, CDKN1C, CHST2, CHST3, CITED2, COL5A1, CP, CSRP2, CXCR4, DCN, DDIT3, DDIT4, DPYSL4, DTNA, DUSP1, EDN2, EFNA1, EFNA3, EGFR

Column: Supplementary_Data2.pdf-1-ENO1
Genes (54): ENO2, ENO3, ERO1A, ERRFI1, ETS1, EXT1, F3, FAM162A, FBP1, FOS, FOSL2, FOXO3, GAA, GALK1, GAPDH, GAPDHS, GBE1, GCK, GCNT2, GLRX, GPC1, GPC3, GPC4, GPI, GRHPR, GYS1, HACL2, HAS1, HDLBP, HEXA, HK1, HK2, HMOX1, HOXB9, HS3ST1, HSPA5, IDS, IER3, IGFBP1, IGFBP3, IL6, INHA, IRS2, ISG20, JMJD6, JUN, KDELR3, KDM3A, KIF5A, KLF6, KLF7, KLHL24, LALBA, LARGE1

Column: Supplementary_Data2.pdf-2-LDHA
Genes (54): LDHC, LOX, LXN, MAFF, MAP3K1, MIF, MT1E, MT2A, MXI1, MYH9, NAGK, NCAN, NDRG1, NDST1, NDST2, NEDD4L, NFIL3, NOCT, NR3C1, P4HA1, P4HA2, PAM, PCK1, PDGFB, PDK1, PDK3, PFKFB3, PFKL, PFKP, PGAM2, PGF, PGK1, PGM1, PGM2, PHKG1, PIM1, PKLR, PKP1, PLAC8, PLAUR, PLIN2, PNRC1, PPARGC1A, PPFIA4, PPP1R15A, PPP1R3C, PRDX5, PRKCA, PYGM, RBPJ, RORA, RRAGD, S100A4, SAP30

Column: Supplementary_Data2.pdf-3-SCARB1
Genes (54): ADH1B, ARNT, BIK, CHPF2, DSC2, FUT8, IL13RA1, KIF20A, KIF2A, MIOX, NUP42, NUP88, PGM2L1, PPP2R1B, PRKAA2, SDC2, SDC3, SDC4, SDHC, SELENBP1, SERPINE1, SIAH2, SLC25A1, SLC2A1, SLC2A3, SLC2A5, SLC37A4, SLC6A6, SRPX, STBD1, STC1, STC2, SULT2B1, TES, TGFB3, TGFBI, TGM2, TIPARP, TKTL1, TMEM45A, TNFAIP3, TPBG, TPD52, TPI1, TPST1, TPST2, UGP2, VEGFA, VHL, VLDLR, WSB1, XPNPEP1, ZFP36, ZNF292

Column: Supplementary_Data2.pdf-4-SPAG4
Genes (54): ADH4, ADH5, ADPGK, AGL, AKR1A1, ALDH2, ALDH3A1, ALDH3B1, ALDH9A1, ANG, B4GALT2, B4GALT7, CD44, CHST6, CLDN9, DEPDC1, G6PC2, GALK2, GCLC, GFUS, GMPPA, GOT1, GPR87, GUSB, GYS2, HK3, HS6ST2, INS, LCT, LDHAL6A, LDHB, MPI, NANP, NDC1, NT5E, NUP133, NUP155, NUP205, NUP85, PAXIP1, PC, PDHA2, PDHB, PFKM, PGK2, PHKA2, PLOD1, POM121, PPP2R5D, PRKAG3, PRXL2C, PYGL, STMN1, TGFA

Column: Supplementary_Data2.pdf-5-LDHAL6B
Genes (53): AAAS, ADH7, AK3, ALDH1A3, ALDH3B2, ARPP19, B4GALT4, CACNA1H, CDK1, CENPA, CHST12, CYB5A, DHTKD1, DLAT, ELF3, ENTPD5, G6PD, GALE, GCKR, GNE, GNPDA2, GPD1, HIF1A, HOMER1, LHPP, ME2, MET, MYOG, NDST3, NUP107, NUP160, NUP37, NUP54, NUP98, PDHA1, PFKFB2, PGAM1, PGP, PKP2, PMM2, POLR3K, POM121C, PPP2CB, PRKAG1, RANBP2, RPE, SEC13, SEH1L, STAT3, TIGAR, TPR, VCAN, ZBTB7A

Column: Supplementary_Data2.pdf-6-CLDN3
Genes (54): ACSS2, ACTN3, ADH6, ALDH1B1, ALG1, B3GAT1, B3GAT3, B4GALT1, BPNT1, CAPN5, CBFA2T3, CHST4, CLN6, COG2, EIF6, ESRRB, FBP2, FKBP4, G6PC1, GALM, GLCE, GMPPB, HKDC1, HS2ST1, IDUA, INSR, ME1, MED24, MLXIPL, NCOR1, NSDHL, NUP153, NUP210, NUP35, NUP43, NUP62, OGDHL, P2RX7, PCK2, PKM, PLOD2, PPARA, PPIA, PPP2CA, PRKACA, PRPS1, PSMC4, QSOX1, RAE1, RARS1, SLC25A10, SLC25A13, SOD1, ZBTB20

Column: Supplementary_Data2.pdf-7-PPP2R1A
Genes (53): ABCB6, ACSS1, ADH1A, AGRN, ARTN, AURKA, B3GNT3, BPGM, CHPF, CHST1, COPB2, CTH, DLD, ECD, ENO4, EXT2, GAL3ST1, GFPT1, GNPDA1, GOT2, HAX1, HDAC4, HTR2A, IDH1, IGF1, JMJD8, LHX9, MDH1, MDH2, MERTK, NDUFV3, NUP214, NUP50, NUP58, NUP93, OGDH, OGT, PFKFB1, PFKFB4, PGAM4, PRKAA1, PRKACB, PRKACG, PRKAG2, PYGB, RBCK1, SDC1, SLC16A3, SOX9, TALDO1, TREX1, TXN, XYLT2

Column: Supplementary_Data2.pdf-8-ADH1C
Genes (52): ACAT2, ACIN1, ADAR, ADNP, AHNAK, ALB, ALDH1A1, ALDH3A2, ALDH7A1, ALYREF, ARGLU1, ARID1A, ARID3A, ARID3B, BCLAF1, BOLA2, BRD4, BTF3, BZW1, BZW2, C19orf53, CACYBP, CALD1, CALM1, CALML5, CALR, CBR1, CBX3, CBX5, CCNA2, CCT5, CD2BP2, CDC5L, CDV3, CDYL, CEBPZ, CFDP1, CHD4, CHERP, CNN2, CNN3, COPS4, CRABP2, CSRP1, CWC15, EGLN3, HMMR, NASP, NUP188, SLC35A3, SRD5A3, TFF3

Column: Supplementary_Data2.pdf-9-DDX17
Genes (48): DDX18, DDX21, DDX39A, DDX39B, DDX3X, DDX41, DDX42, DDX46, DDX5, DECR1, DFFA, DHRS7, DHX16, DHX9, EAF1, ECHDC1, EDF1, EEF1A1, EEF1G, EEF2, EHMT2, EIF3D, EIF3J, EIF4G1, EIF4G2, EIF4H, EMG1, ENSA, FABP5, FAM50A, FKBP3, FLYWCH2, FUBP1, GATAD2A, GATAD2B, GFAP, GIGYF2, GTF2F1, GTF2I, H2AJ, H2AX, H2AZ1, H2AZ2, H2BC13, H2BC14, H2BC18, H2BC26, H2BC5

Column: Supplementary_Data2.pdf-10-H3C1
Genes (52): H1-2, H2BC12, H2BC13, H2BC15, H2BC17, H2BC18, H2BC21, H2BC3, H2BC5, H2BC9, H3C1, H3C15, H4C1, HCFC1, HDAC1, HDAC2, HDGF, HDGFL2, HEXIM1, HLTF, HMGA1, HMGB1, HMGN1, HMGN2, HMGN3, HMGN4, HNRNPA1, HNRNPC, HNRNPD, HNRNPF, HNRNPH1, HNRNPK, HNRNPL, HNRNPM, HNRNPU, HSDL2, HSPE1, IARS2, IFI16, IK, IKZF1, ILF2, ILF3, IRF2BP2, JMJD1C, JPT1, JPT2, KHDRBS1, KHSRP, KIF2C, KRT1, KRT10

Column: Supplementary_Data2.pdf-11-LAP3
Genes (54): LCP1, LEMD3, LGALS1, LRPPRC, LSP1, MAGOH, MAGOHB, MAP2K4, MAPRE1, MBD2, MBP, MDC1, MKI67, MNDA, MPHOSPH6, MSN, MTA1, MTA2, MYH13, NCDN, NEFL, NHLRC2, NOC3L, NOLC1, NONO, NOP2, NPM1, NSUN2, NUCKS1, NUCLEOLIN, NUDT21, NUDT5, PABPC1, PABPN1, PAK2, PARP1, PCBP1, PCBP2, PCMT1, PCNP, PDAP1, PDLIM1, PES1, PFN1, PHC3, PHF6, PKM, POLDIP3, PPIL4, PPM1G, PPP1CB, PPP1CC, PPP1R2B, PRAM1

Column: Supplementary_Data2.pdf-12-PRCC
Genes (51): PRDX1, PRKDC, PRPF6, PSMA7, PSMC1, PSME3IP1, PTBP1, PTMA, RACGAP1, RALYL, RAN, RB1, RBM10, RBM14, RBM17, RBM25, RBM39, RBMX, RCC2, RECQL, RFC1, RFC4, RIMS1, RPA1, RPL13, RPL14, RPL22, RPL24, RPL29, RPL5, RPS11, RPS23, RPS27A, RRP1B, RSL1D1, S100A11, S100A6, SAFB, SARNP, SATB1, SET, SF3A1, SF3B1, SFPQ, SH3GL1, SMARCA5, SMARCC1, SMARCC2, SMC3, SNRPA1, SPR

Column: Supplementary_Data2.pdf-13-SRP14
Genes (43): SRRM1, SRRM2, SSB, SUB1, SUMO2, TCOF1, TERF2, THOC2, THRAP3, THUMPD1, TKT, TMA7, TMPO, TMSB4X, TOP2B, TP53, TPM4, TRIM28, TRIR, TSSC4, U2AF2, U2SURP, UBE2E1, UBE2M, UPF1, VARS1, VIM, WAS, WBP11, WDR33, WIZ, XPO5, XRCC4, YLPM1, ZC3H18, ZC3H4, ZMYM3, ZNF207, ZNF280C, ZNF706, ZNFX1, ZRANB2, ZYX
